Gene lists read by software from the paper's tables and supplementary files (Rummagene). Names were converted to human gene symbols, whatever the organism studied; row order is not kept.

Genes (16): ABCA1, BCL9, CCND1, COL6A3, CXCR4, E2F8, EZH2, HECTD4, HMGA2, MYCN, SEMA4D, SMAD5, SOX4, TLR4, TRAF3, WNT1
Column: CAC2-40-655.nxml--mRNA_competing_mRNAs
Caption: to the latest studies, we summarized some of the ceRNA regulatory pathways in Table **2**  Competing endogenous RNA (ceRNA) mechanism in CCAHECTD4SOX4SEMA4DMYCNSMAD5COL6A3ABCA1TRAF3HMGA2ZEB1, IGF1R*BCL9TLR4E2F8EZH2CXCR4WNT1CCND1

Paper: PMC7743012
